Paper: PMC3305314
Gene lists read by software from the paper's tables and supplementary files (Rummagene). Names were converted to human gene symbols, whatever the organism studied; row order is not kept.

Column: pone.0033261.s011.xls-Sheet1-Unnamed_3
Caption: α-actinin [39]. Using the HMM from the SMART database [40], we identified this motif (**Table S2**)  Motifs of LIM proteins. Each motif includes a MEME score in parenthesis next to the motif name, as well as a regular expression that defines the motif. We manually adjusted regular expressions in some cases to ensure that they matched all sequences identified by MEME. Residues in red represent those that were discovered by MEME using an unmasked version of the LIM proteins. Notes at the bottom of a section indicate other proteins where this motif was identified in the unmasked version of the MEME analysis. In the case of motifs missed by MEME, but discovered using our manually adjusted regular expression, the term “Regex” appears in the E-Value column.(XLS)  Click here for additional data file
Genes (7): CRP LIMA1 LIMS1 PXN RAB2A TES ZYX
